Paper: PMC13595579
Gene lists read by software from the paper's tables and supplementary files (Rummagene). Names were converted to human gene symbols, whatever the organism studied; row order is not kept.

Column: v1.xml-Table_3-Name
Genes (6): SATB2, GFAP, MKI67, HOPX, SOX2, GAPDH
